Paper: PMC12779885
Gene lists read by software from the paper's tables and supplementary files (Rummagene). Names were converted to human gene symbols, whatever the organism studied; row order is not kept.

Column: 12672_2025_4146_MOESM1_ESM.pdf-0-FAIM3
Genes (28): ADM5, APBB1IP, CAPN11, CASP10, CEBPA, CFP, CLEC14A, CLEC3B, CXCL12, EBI3, FES, GAS6, GPSM3, GSDMD, GYPC, GZMA, IL10RA, LILRB1, MAPK15, NKG7, NOVA2, NUAK2, OLFML2A, RGS18, SH2D1A, STAB1, TNS2, VAV1

Column: 12672_2025_4146_MOESM1_ESM.pdf-0-TMEM176A
Genes (29): ABI3, BCL6B, C3, CCM2L, CD34, CSF1, CX3CL1, EPHB1, GIMAP5, GIMAP6, GJA4, GLB1L2, GRAP2, HLA-DMB, HLA-F, IL12RB1, IL3RA, LMO2, MFNG, MS4A4A, MYO1G, PODNL1, S1PR4, TNFRSF10C, TREML1, VSIG4, VSIR, VWA1, ZMYND15

Column: 12672_2025_4146_MOESM1_ESM.pdf-0-INPP5D
Genes (32): ARHGAP45, CCR5, CD14, CHST1, CLEC4G, CLEC7A, DENND1C, DIPK2B, ESAM, EVI2B, FLI1, FLT3LG, FRAT1, GPBAR1, IER3, KIFC3, MANSC1, MAP4K1, MPEG1, NRP1, OTULINL, P2RY12, PDE2A, RBP7, SASH3, SEMA4A, SLCO2B1, TIE1, TM4SF1, TMEM121B, TMEM156, VMO1

Column: 12672_2025_4146_MOESM1_ESM.pdf-0-LGALS9
Genes (32): AFAP1L2, AIF1, APLNR, BCAR3, CCDC88B, CD52, FCGR2A, GAB3, GIMAP4, GNA14, GPR141, GPR183, IFI6, IL17RA, IL1B, ITGAM, JAML, LILRB3, NPL, PCDH12, PRDM1, PTAFR, PTPN6, RHOH, SIGLEC10, SLAMF1, SLC43A2, SOWAHD, SPTBN5, TBXAS1, THEMIS2, TNFSF13B
